Paper: PMC12060573
Gene lists read by software from the paper's tables and supplementary files (Rummagene). Names were converted to human gene symbols, whatever the organism studied; row order is not kept.

Column: 12866_2025_Article_3986.nxml-Table_2-Gene
Genes (6): CA4 GAPDH SLC26A3 SLC26A9 SLC9A1 SLC9A2
